Source: Rummagene, which extracts columns of genes from supplementary tables. Genes are given as human symbols even where the study used another organism, and not in the table's order.

Genes (17): CFLAR, DAPK1, BID, NFKBIB, RELA, CASP8AP2, PEA15, TNFRSF25, DEDD, BIRC5, DEDD2, NFKBID, PIDD1, FAS, CASP4, CASP2, BIRC3
Column: nutrients-17-01072.nxml-Table_2-Gene

Paper: PMC11944451
